Paper: PMC10864290
Source: Rummagene, which extracts columns of genes from supplementary tables. Genes are given as human symbols even where the study used another organism, and not in the table's order.

Column: 41598_2024_53494_MOESM1_ESM.xlsx-Final_list-Gene
Genes (230): SLC38A3 IER3IP1 SCARB2 ARX CLCN2 PIGP ARFGEF1 GRIK2 FBXO28 ATP1A3 SAMD12 SCN1B GRM7 SETD1B PACS2 CPLX1 NCDN HACE1 STXBP1 NPRL2 AFG2A AP3B2 SLC25A12 GRIN2D HECW2 ATP6V1A UGDH DNM1 ADAM22 PIGA YWHAG TRAK1 SETD1A TRAPPC6B PIGU KCNT2 CDKL5 CACNA1C IRF2BPL MDH2 NSF NUS1 ATN1 GAD1 MTHFS PIGB EPM2A ARHGEF9 ATP6V0A1 LMNB2 GABRA2 CHRNA4 NARS1 DEAF1 SYN1 ATP1A1 SMC1A RTN4IP1 MED23 KCNK4 SEMA6B KCTD7 KCNB1 PRMT7 SIK1 RAPGEF2 RELN KCNQ3 GRIN2B CACNA1E FRRS1L DEPDC5 ATP1A2 GRIN1 CACNA1A NSRP1 P4HTM ST3GAL3 WASF1 PIGF ALG13 LGI1 CYFIP2 NTRK2 OXR1 PHF21A PIGS GOT2 YEATS2 WARS2 DOCK7 NRROS HCN2 CPSF3 HID1 DLL1 CLCN3 CACNA1D MARCHF6 SCN8A FGF13 ALDH7A1 EMC10 PHACTR1 MAST3 NACC1 KCNC1 EXT2 NAPB SLC2A1 CELF2 OTUD6B STX1B GRIN2A PDE2A GABRG2 SCN1A SLC12A5 AARS1 LNPK RORA CSTB KCNQ2 PCDH19 GABRB3 SZT2 VARS1 CLN8 ITPA CACNA1B DHX16 RHOBTB2 GRIA4 ACTL6B CHRNB2 TUBGCP2 PTPN23 PAK1 DENND5A CERS1 HNRNPU KCNA2 NHLRC1 GLS SPTAN1 MDH1 SLC6A1 PNKP NPRL3 ADARB1 PLCB1 PPFIBP1 SCN3A SLC25A22 EXOC7 GABRA5 KCNMA1 KCNT1 PIGK YIPF5 CACNA2D2 ADPRS STARD7 DMXL2 DHPS EEF1A2 HCN4 FGF12 CUL3 SNIP1 SLC7A6OS CNTN2 PPP3CA GABRB2 GABRB1 SLC13A5 WWOX CHRNA2 UGP2 NEUROD2 TRAPPC4 AP2M1 BRAT1 PRDM8 RORB NECAP1 DHDDS TANC2 HCN1 ALG14 STRADA GABRA1 PIGG TNRC6A LIAS UFSP2 KCNC2 NBEA CDK19 CACNA1I TBC1D24 CHD2 ASAH1 PRRT2 TIAM1 GNAO1 WDR45B UBA5 ADGRV1 GABBR2 QARS1 DIAPH1 RNF13 GOSR2 CHKA CUX2 RTTN PLPBP TBC1D2B SYNJ1 SCN2A PARS2 CNPY3 MED17 CNNM2 SLC1A2 GABRD ARV1 SLC35A3 CAD

Column: 41598_2024_53494_MOESM1_ESM.xlsx-SRG_in_ClinVar-Gene
Genes (84): GRM7 PIGF PIGU TUBGCP2 NCDN NACC1 EXT2 ADPRS EMC10 TIAM1 GRIA4 CACNA1I MED23 CUL3 EXOC7 ASAH1 HACE1 SETD1B BRAT1 OXR1 CHKA IRF2BPL LIAS ALG14 DLL1 PIGA DHX16 CACNA1D CLCN3 WARS2 PIGG PAK1 TRAPPC4 AFG2A VARS1 PHF21A WDR45B PPFIBP1 YIPF5 CNNM2 QARS1 DEAF1 NARS1 RORA TRAPPC6B NUS1 HECW2 ATN1 P4HTM RTN4IP1 CACNA2D2 DIAPH1 MED17 RTTN PDE2A TANC2 NBEA STRADA PRMT7 CACNA1C MTHFS PIGK PNKP SLC35A3 ATP1A1 CPSF3 GRIK2 CLN8 NRROS PTPN23 ARFGEF1 DHPS DHDDS WASF1 ADARB1 KCNK4 IER3IP1 OTUD6B NSRP1 SNIP1 AP2M1 LNPK TBC1D2B CACNA1B
